Source: Rummagene, which extracts columns of genes from supplementary tables. Genes are given as human symbols even where the study used another organism, and not in the table's order.

Genes (11): IL2, VEGFA, IL4, IL10, IL6, IL22, IL9, KITLG, IL5, IL13, IL3
Column: JVH-32-0-s001.docx-1-SIM

Paper: PMC12522073
